Paper: PMC5752134
Gene lists read by software from the paper's tables and supplementary files (Rummagene). Names were converted to human gene symbols, whatever the organism studied; row order is not kept.

Column: v1.xml-Table_1-Gene
Genes (9): DEPDC5 TSC1 AKT3 AKT1 PIK3CA PIK3R2 NPRL2 MTOR TSC2
